Paper: PMC4157799
Source: Rummagene, which extracts columns of genes from supplementary tables. Genes are given as human symbols even where the study used another organism, and not in the table's order.

Column: pone.0106780.s001.xlsx-Table_S3-Unnamed_7
Caption: [39]. The primers were designed using the Primer Premier 5 software (Table S10 in **File S1**)  Supporting tables. Table S1, Information of identified CNVRs. The description and information of all 348 identified CNVRs were showed in Table S1a. The information of 166 CNVRs which were identified by excluding the CNVR event detected only in one individual were showed in Table S1b. Table S2, The CNVs numbers detected in 286 individuals. Table S3, Information of genes in the identified CNVRs. Table S4, Gene ontology (GO) analysis of genes in identified CNVRs. Table S5, Pathway analysis of genes in identified CNVRs. Table S6, Previously reported QTLs overlapping with identified CNVRs. Table S7, Information of CNVRs in Chinese normal size and minipig breeds. Table S7a showed the information of CNVRs in four Chinese normal size pig breeds. Table S7b showed the information of genes in the CNVRs of four Chinese normal size pig breeds. Table S7c showed the information of CNVRs in two Chinese minipig breeds: Bama and Wuzhishan pigs. Table S7d showed the information of genes in the CNVRs of Bama and Wuzhishan pigs. Table S8, Information of CNVRs and CNV-involved genes in Chinese indigenous and western breeds. Table S8a showed information of CNVRs in Chinese indigenous and western breeds. Table S8b showed information of genes in the CNVRs of Chinese indigenous and western breeds. Table S9, Comparison between identified CNVRs and those reported in other pig CNVR papers. Table S10, Information and the primers used in qPCR analysis of the 12 CNVRs chosen to be validated. (XLSX)  Click here for additional data file
Genes (444): POP1, SLC35F1, CCT8, YWHAQ, UBE2B, SLC4A7, ZRANB3, MAPK10, FANCM, SUMO3, CBR3, AP2A1, PTOV1, ANGPTL5, TFAP2D, TPR, MX2, UBE2G2, SNCA, VAT1L, RORB, TSPAN5, TATDN3, CCDC80, SZT2, DISC1, ADAM10, RUNX1, CNNM1, BBOX1, IRF3, ATRNL1, MIS18BP1, TSPEAR, PIK3C3, ADAMTS9, UFD1, NDUFB9, DSCAM, LRRTM3, CEP295, MTCH2, MLLT10, MAP3K4, PRMT1, USP16, RWDD2B, CDK13, CCDC91, TSNAX, NLN, KRTAP27-1, LRRC56, LRP1, PRPSAP1, FLVCR1, ATP5PF, TRIM35, LUZP2, SOX30, MIPOL1, ADAMTS5, MTHFSD, MGAT4C, AIRE, TFPI, EMCN, PIK3C2G, ZCRB1, STX17, ELOVL1, INPP5A, CALCRL, PRDM10, TST, PCDHGA10, TCERG1L, PTTG1IP, RTL6, NFKBIZ, STT3B, CPT1C, ATP2A1, SPDYA, HYI, VGLL3, MED8, CA1, MUC15, TFF1, TUFM, DOK5, TBC1D14, KCNJ6, TATDN1, BARX2, ADM5, CLDN5, SPAG16, TRAK1, ATG3, YWHAZ, KCNJ15, BNIP3, EPYC, CLDN8, DONSON, DNAJC28, SYNJ1, MOGAT2, NXPH1, GOLM2, HMMR, ARHGAP15, SLC35A5, KCNE2, TMEM80, CHMP2B, SON, FAM114A2, PAXBP1, SLCO6A1, TRMT6, ANXA1, IKZF2, FAM3B, RERGL, EPS8L2, ORC4, PLCZ1, ATP13A5, GREM2, FOXL1, NDUFS3, BACH1, TRPM2, EEF1D, TMEM45B, ZNF804B, GSDMD, ADAMTS1, NIPAL4, LRRC27, DOP1B, TFF2, SAV1, EGLN1, PTGS2, DOK2, PCDHGA9, FA2H, PTHLH, ZBTB21, CEP97, IL4I1, ANAPC5, AKT1S1, ARHGAP20, BCL2L12, JAKMIP3, TSKS, HAPLN1, TRPM3, ALDH1A1, TFEC, MTMR2, SLX9, BMP2, UBALD2, TTC3, GP1BB, KRTAP24-1, SETD4, CEP43, GTPBP8, RNF139, NUDCD2, ARHGAP32, GRM4, NCF4, SGSM1, KCND2, TBC1D17, C2CD2, ACVR2A, GRIK2, ASAP2, ITGB1BP1, WDR64, ADD3, PLEKHA5, ZBTB11, VCAN, FAM180B, MPST, BAZ2B, ALG14, RHPN1, FAM91A1, BIRC6, TRMT10C, CTNNA3, ZPLD1, TRPM6, RNF157, ABCA9, PLCB2, RECQL, STK32C, PFDN4, CSF2RB, UMODL1, MSRA, ROBO2, PLCB1, PHRF1, TYW2, TRHDE, PI15, PCDHGA6, RELN, CD40, LRP1B, CDC20, TMPRSS2, TMC1, CRISPLD1, UBASH3A, KCNJ3, KCTD17, GRIA1, PRDM15, CLDN14, DYRK1A, BLTP1, RASD1, NCAM2, RAB11FIP4, COL28A1, OR5K4, NSUN3, PNKP, ITGAD, CLDN17, OR1J1, BRINP3, ROBO1, FUZ, TXNRD2, LPAR1, TOP1MT, MUSK, NT5M, RASSF7, PRPF39, EPHA3, MCM8, LTN1, MED25, LMNB1, MASTL, SACK1B, SLC16A7, DECR1, IGSF10, AGBL2, XPO7, ERAP1, CHGB, DENND4A, GRM7, APP, CNGB3, WWP1, POLR1D, ADARB1, KCNE1, PDC, ADAM19, MORC3, VAC14, SENP7, COMT, QRICH2, FER, C1QTNF4, KLHL29, EIF3J, SAMD5, IRF7, STMN4, APLP2, TMEM65, AFTPH, SLC29A3, ADAM17, TOX3, MATN2, ZWINT, INPP5B, TMPRSS15, CFAP57, LRFN5, CDH22, PROS1, TMEM125, SAMSN1, CYSLTR2, GLG1, IGSF11, KLHL1, CBLB, CEP126, C1GALT1, PPP2R2C, NBN, PDS5B, EEF1A1, PLAAT1, CTDSPL2, MPL, CAST, ALCAM, FBXO43, TFF3, CAMKK2, MREG, SLITRK6, ADAD1, ANO3, PCNP, MLKL, ABCG1, VASH2, MAP6, MRPS6, AGPAT4, ATP5PO, PIGP, STARD13, RIPPLY3, LGALSL, OR1L3, KLHL28, FARS2, SYNDIG1, GBE1, HLCS, SCT, SLC17A4, CPNE3, SLCO4C1, RCAN1, CD200R1, KRTAP8-1, CHML, VPS26C, NEK10, NXPE3, ATXN2L, OLIG1, CHODL, CCK, PCDH15, CHD1, LCA5L, HSPA13, MTF1, DRD4, CACNA2D1, GRIK1, KRTAP26-1, PCDHGB7, DEAF1, INSC, MINDY2, BACE2, CDH19, PCDHGA7, LIPI, EPHA7, PCDHGA12, IQGAP1, CHAF1B, POLR2K, SH2B1, ITGB2, SPAG1, FUT8, TIAM1, EVA1C, TAF1D, MX1, ECHS1, VCPIP1, MTSS1, FHAD1, FBXL17, TMPRSS6, COL11A1, CRYZL1, MRPL39, OSTF1, ZFYVE28, CDC45, SIPA1L2, CCNG1, PCDHGB4, MED9, PLXNA2, RMDN1, GNB1L, SLC5A3, PPP1CB, MFAP3, RIDA, ZFPM2, PTPRR, ZC3H3, ARVCF, RPL24, KL, PCDHGB6, PFKL, NUDT12, CADM2, GART, MMP16, CYRIB, DNAJC1, FOXA1, CLIC6, RIPK4, CD200R1L, DPYSL4, SIM2, SOX6, FKBP3, ZNF652, TMX3, CIB4, CLDN23, SLC5A12, RFWD3

Column: pone.0106780.s001.xlsx-Table_S8-Unnamed_2
Genes (329): CADM2, CLDN14, DOP1B, PCDH15, SLC5A12, PCDHGA7, ALCAM, SGSM1, PTTG1IP, NXPE3, CBR3, RIPPLY3, KCNJ15, ANXA1, TIAM1, C1QTNF4, VCAN, RASD1, ORC4, STK32C, KRTAP24-1, CDK13, TPR, MAP3K4, VCPIP1, STPG2, AIRE, PRMT1, PCDHGA10, CLDN17, NEK10, ZBTB21, PTPRR, APP, FOXA1, AGPAT4, INPP5A, ZBTB11, SENP7, NMRK1, VASH2, GRM7, SLC35F1, SLC29A3, PI15, ITGAD, CPT1C, COL28A1, PCDHGA12, SLC4A7, MX2, TFF1, KRTAP27-1, CNGB3, TFF3, CAST, KLHL1, LTN1, GBE1, SIPA1L2, FLVCR1, TSKS, AKT1S1, EPYC, ERG, TRPM2, RPL24, GRM4, BMP2, TRPM6, ZFYVE28, RNF139, TMEM80, MED25, SAV1, CTDSPL2, STT3B, ACVR2A, WWP1, TRMT10C, ERICH5, TRMT61B, BRINP3, KL, DENND4A, ADM5, MUSK, MTSS1, ADAM10, GRIK1, PCDHGB7, TSPAN5, MAP6, CCER1, PHRF1, VPS26C, RAB11FIP4, PTOV1, GSDMD, RORB, PIK3C2G, IGSF10, SLCO4C1, GRIK2, POLR1D, RWDD2B, ZNF804B, RPL30, MASTL, EPS8L2, SLX9, TCERG1L, NSUN3, CA1, JAM2, GET1, IL4I1, ATP2A1, LUZP2, MORC3, RNF157, PCDHGA6, BRWD1, TFF2, IRF7, ADAMTS1, FAM180B, NUDCD2, TRMT6, IRF3, CACNA2D1, UBALD2, KRTAP8-1, FAM3B, ABI3BP, DRD4, CEP295, MAT2B, ITGB1BP1, TMPRSS15, ATP5PF, ADAMTS9, PFKL, RELN, DEAF1, SAMD5, MATN2, NDUFS3, PRPF39, PCDH7, EMCN, HLCS, CHODL, KIT, NXPH1, TATDN3, PMAIP1, FANCM, CHMP2B, CARNMT1, TSPEAR, RIPK4, PLAAT1, HMCN2, RMDN1, CCT8, QRICH2, TFPI, CDHR5, SLC16A7, PRPSAP1, GREM2, MSRA, EPHA3, ATRNL1, HAPLN1, MTHFSD, CALCRL, ANO3, LPAR1, PCDHGA9, ASAP2, FBXO43, VAT1L, MCM8, C2CD2, PLCZ1, DSCAM, DOK5, INPP5B, OR5K4, MLLT10, SLC17A4, BLTP1, PPP1CB, BAZ2B, BIRC6, EGLN1, CRISPLD1, ATP13A5, ZFPM2, ANAPC5, CHGB, ODR4, CHML, STX17, ADAD1, HMMR, VGLL3, YWHAQ, SPAG16, UBE2G2, CNNM1, KIAA0513, ITGB2, PRDM15, UMODL1, MOGAT2, PCNP, LCA5L, USP16, NDUFB9, MMP16, CLDN23, RIDA, MED9, RERGL, PTGS2, TFEC, LRRC56, CD40, PCDHGB4, CCNG1, PLCB1, ZWINT, MX1, TBC1D17, PSMG1, ARL13B, TMPRSS2, MGAT4C, DPYSL4, COL11A1, ABCG1, GOLM2, SIM2, CHAF1B, TFAP2D, NFKBIZ, CEP126, KCND2, TOX3, CBLB, C9orf40, KCNJ3, CYRIB, BNIP3, CDH22, AP2A1, UBASH3A, TUFM, MUC15, PIK3C3, OR1J1, LRRC27, TMEM65, RHPN1, TAF1D, BACH1, MIS18BP1, BCL2L12, SLCO6A1, SH2B1, ZPLD1, CTNNA3, RASSF7, ADAMTS5, ADD3, MPLKIP, CLDN8, SPATA45, MTCH2, SETD4, TATDN1, SLITRK6, MROH6, CYSLTR2, IKZF2, POLR2K, LRRTM3, CEP97, KCNJ6, FAM91A1, LMNTD2, BACE2, LRFN5, ALDH1A1, FOXL1, EIF3J, CDH19, PDC, CFAP410, DNAJC1, MTMR2, PLCB2, PIGP, ANGPTL5, JAKMIP3, LRP1B, MAP3K7CL, FUZ, CAMKK2, TMC1, FAM216B, CSMD3, ERAP1, KRTAP26-1, KLHL28, MTF1, PFDN4, ATXN2L, AFTPH, PNKP, NT5M, TOGARAM1, PCDHGB6, CFAP20DC, CPNE3, OSTF1
